Source: Rummagene, which extracts columns of genes from supplementary tables. Genes are given as human symbols even where the study used another organism, and not in the table's order.

Genes (8): ALK DDIT3 DUX4 FOSB NUTM1 PAX3 STAT6 TFE3
Column: v1.xml-Table_1-IHC_surrogate

Paper: PMC8688262
